Paper: PMC12414420
Source: Rummagene, which extracts columns of genes from supplementary tables. Genes are given as human symbols even where the study used another organism, and not in the table's order.

Column: main.nxml-Table_1-Gene
Genes (5): TGFBR2 TGFB3 SMAD3 TGFB2 TGFBR1
